Paper: PMC9047354
Source: Rummagene, which extracts columns of genes from supplementary tables. Genes are given as human symbols even where the study used another organism, and not in the table's order.

Column: 13148_2022_1275_MOESM4_ESM.xlsx-Feuil1-Unnamed_209
Caption: To characterize the **4**  Additional file 4: Table S3. Listing the fertility-related DMCs, their DNA methylation status in each sample and their annotation regarding genome features
Genes (135): ABCA2, ADCY8, AKAP1, ANO1, ARHGEF10, ARHGEF10L, ARSG, ATG7, ATP11A, ATP9B, ATXN1, B3GAT3, BCL2, BIN1, BMP8A, BRD3, C5AR1, CACNA1H, CACNG5, CAPN14, CCNK, CDH17, CDHR5, CDK5RAP2, CERK, CHD6, CHKA, COL5A1, COLGALT1, CTDP1, CYP8B1, DENND4A, DNM2, ECE1, EEFSEC, EFCAB11, ELP2, FGF18, FGFRL1, FHIP1A, FHOD3, FOXN3, FTCD, GMDS, GPR108, GTF3C5, HCFC1, HMX1, HTRA3, IGFBP5, IGSF21, IL5RA, INPP5A, IQSEC1, ISOC2, KCNK13, KHDC3L, LARS2, LBX1, LMTK3, LRFN3, LRRC27, LRRC55, LTBP2, LY86, LYNX1, MAFA, MBOAT7, MLXIPL, MNX1, MOCOS, MSI2, MYOM2, NFATC1, NISCH, NPAS1, NRN1, NYAP1, OSBPL10, OSGIN1, PADI2, PARD6G, PLXNA1, PLXNA4, PLXNB2, PODN, PPP1R12B, PRDM11, PRG3, PRKCA, PRKN, PTPRE, PTPRN2, PWWP2B, R3HDML, RABL6, RALGDS, RARB, RASGEF1A, RFTN1, RIMS1, RRP7A, RXRA, SACK1H, SCN5A, SCRIB, SDK1, SEPTIN9, SLC26A1, SLC41A1, SLC41A3, SLC4A2, SLC66A2, SORCS2, SOX15, SSRP1, STON2, SUSD4, SYNM, TBC1D22A, THBS2, THRB, TMEM119, TPSB2, TRABD, TRMT61A, TRPM5, TSPEAR, UBE2E2, UNCX, VAV2, VIPR2, VPS18, WIPI1, ZBTB34

Column: 13148_2022_1275_MOESM5_ESM.xlsx-Supplementary_Table4-Unnamed_10
Caption: bulls, 38 out of 46 DMRs were also hypermethylated in subfertile bulls (Additional file **5**)  Additional file 5: Table S4. Listing the fertility-related DMRs, their methylation status in each fertility group and their annotation regarding genome features
Genes (27): ARHGEF10, ATP11A, BIN1, C5AR1, CDH17, EFCAB11, FGFRL1, GMDS, GTF3C5, INPP5A, LBX1, MYOM2, NPAS1, NYAP1, PRKN, PTPRE, PWWP2B, RALGDS, RFTN1, SCRIB, SLC4A2, SYNM, TRABD, TSPEAR, UBE2E2, UNCX, VPS18
